Paper: PMC13696719
Gene lists read by software from the paper's tables and supplementary files (Rummagene). Names were converted to human gene symbols, whatever the organism studied; row order is not kept.

Column: 41539_2026_433_MOESM2_ESM.xlsx-TableS5-Unnamed_1
Genes (12): PRKAG1, RHEBL1, DRC2, DHH, DDN, FKBP11, CACNB3, TUBA1B, WNT10B, C1QL4, LMBR1L, TUBA1C

Column: 41539_2026_433_MOESM2_ESM.xlsx-TableS6-Unnamed_14
Genes (8): LMBR1L, KMT2D, DHH, WNT1, PRKAG1, DDN, TUBA1B, RHEBL1
